Paper: PMC4179643
Gene lists read by software from the paper's tables and supplementary files (Rummagene). Names were converted to human gene symbols, whatever the organism studied; row order is not kept.

Column: NAN-08-72.nxml--Top_10_up-regulated_genes
Caption: treated groups were strikingly similar, featuring genes involved in inflammation and cellular stress responses (**Table 3**)  Top 10 up- and down-regulated genes in liver tissue from virgin mice treated with sunscreen formulations containing no ZnO particles, 68ZnO bulk or 68ZnO nanoparticlesGeneSlco1a1Mup1HSD3B1A1BGPPP1R3CKeg1Cypo2c40SUCNR1SLC10A2CES3NPAS2ARNTLRNF125AQP8CLPXHsd364TUBB2AMMENFIL3
Genes (17): LCN2, IGFBP1, MT1H, FOS, BTG2, ATF3, JUN, DBP, USP2, MAFB, ALAS1, DUSP1, SAA1, CIART, MFSD2A, HMGCR, SULT1E1

Column: NAN-08-72.nxml--Unnamed_4
Genes (14): A1BG, AQP8, MME, PPP1R3C, TUBB2A, RNF125, BMAL1, SUCNR1, NFIL3, NPAS2, SLC10A2, CES3, CLPX, HSD3B1
